Paper: PMC13529172
Gene lists read by software from the paper's tables and supplementary files (Rummagene). Names were converted to human gene symbols, whatever the organism studied; row order is not kept.

Column: v1.xml-Table_1-Gene; v1.xml-Table_2-Target
Genes (6): AURKA, CCNE1, CDK4, CYP3A4, ESR1, TOP2A
